Paper: PMC12859194 (part 1 of 2)
Source: Rummagene, which extracts columns of genes from supplementary tables. Genes are given as human symbols even where the study used another organism, and not in the table's order.

Column: mmc5.xls-IHD_vs_nonIHD-Name
Genes (695): A2M, AASDH, AASS, AATF, ABCC5, ABCD3, ABLIM1, ABLIM3, ACAP2, ACOT9, ACSL3, ACSS1, ADAM32, ADCY1, ADIPOR2, ADK, AFF1, AGGF1, AGO3, AGTPBP1, AHI1, AKAP10, AKAP13, AKT2, AKT3, ALAS1, ALDH7A1, ALMS1, ALPK2, ALS2, AMN1, AMOT, AMPH, ANKRD13C, ANKRD17, ANO10, ANO2, ANO5, AOPEP, AP3B1, AP3S2, API5, APPL1, ARFGEF1, ARHGAP10, ARHGAP12, ARHGAP17, ARHGAP26, ARHGEF10, ARHGEF12, ARHGEF3, ARMC1, ARMC2, ARPC2, ART3, ASB3, ASH2L, ASPH, ATAD2, ATAD2B, ATF7IP, ATOSA, ATP5F1B, ATP9B, ATRNL1, ATXN10, ATXN2, AUH, BANP, BARD1, BAZ2B, BCAS3, BMPR1A, BPTF, BRWD1, BTBD10, C2CD5, C3, CACNA1C, CACNA2D3, CALCOCO2, CAMK2B, CAMK2D, CAMSAP2, CANX, CAPN7, CARD8, CARMIL1, CARNMT1, CBFA2T2, CBL, CCDC138, CCDC62, CCDC7, CCDC91, CCNC, CCNI, CCNYL1, CCT4, CCT6B, CCZ1B, CDC14A, CDC14B, CDKL4, CECR2, CEP170, CEP295, CEP350, CEP57L1, CEP70, CFAP298-TCP10L, CFAP44, CGAS, CHD1L, CHD2, CHD9, CLASP1, CLASP2, CLEC16A, CLIP4, CLK1, CNOT10, CNTLN, COBL, COBLL1, COL15A1, COP1, CORIN, CPLANE1, CPNE5, CPSF2, CPT1A, CREBBP, CRIM1, CRLS1, CROT, CSDE1, CSE1L, CSRNP2, CTNNB1, CUL3, CYFIP1, DACH1, DAP3, DCAF1, DCAF17, DCAF6, DCBLD2, DCTN5, DCTN6, DDHD2, DDX17, DDX46, DDX60L, DENND4A, DENND4C, DENND5B, DGKB, DHRSX, DIAPH1, DICER1, DIP2B, DLC1, DMD, DNAH14, DNAI4, DNAJC10, DNAJC13, DNMBP, DOCK1, DOCK3, DOCK5, DOCK9, DOP1B, DPP8, DPY19L1, DPYD, DSC2, DST, DYNC1LI1, DYSF, DZIP1, EEA1, EFCAB13, EFNB2, EGF, EGFLAM, EIF4ENIF1, EIF4G3, ELF1, ELK4, ELL2, ELP2, ELP3, EML1, EMSY, EP400, EPB41L4B, EPRS1, ERBIN, ERC1, ERCC6L2, ERI3, ERLIN2, ESCO1, ESRRG, ESYT2, ETFA, ETNK1, ETV5, EVI5, EXD2, EXOC6B, FAM120B, FAM135A, FAM193A, FARP2, FAT1, FBXL20, FBXW4, FCHO2, FCHSD2, FGD4, FHOD3, FILIP1, FKBP8, FLACC1, FMN1, FMO2, FNDC3B, FNIP2, FOCAD, FOXO3, FPGT-TNNI3K, FRAS1, FRMD4A, FSD2, FTO, GAB1, GAPVD1, GAS2, GIGYF2, GINM1, GLE1, GLS, GMFB, GPAT3, GPR155, GRB10, GRK3, GSPT1, HABP4, HACE1, HADHB, HEATR5B, HECW2, HELQ, HERC1, HERC4, HGSNAT, HIPK1, HMGCL, HNRNPA2B1, HNRNPC, HOMER1, HOOK3, HP1BP3, HSPA9, HUWE1, HYCC1, IBTK, IFT46, IFTAP, IGF2R, IKBKB, INTS10, INTS12, INTS8, IP6K2, IQGAP1, ITGA1, ITGA7, ITGB1BP1, ITGB3BP, KANK1, KAT6B, KATNAL1, KBTBD12, KCNC4, KCNQ1, KDM1A, KDM2A, KDM4B, KDM4C, KDM5D, KDM7A, KHDC4, KIAA0319L, KIAA1217, KIF13A, KIF16B, KIF1B, KIF27, KLHDC1, KLHL24, KMT2C, KMT2E, KPNA1, KRIT1, KTN1, LARP1B, LATS1, LDAH, LIFR, LMBRD1, LPIN1, LRBA, LRCH1, LRCH3, LRRFIP1, LTBP1, LUC7L2, MACF1, MAGOH, MAML1, MAN1A2, MAP2K4, MAP2K5, MAP3K5, MAP4K3, MARK2, MARK4, MAST2, MAT2A, MATCAP2, MCU, MED13, MED17, METTL25, METTL6, MGA, MIB1, MIER2, MLIP, MNT, MPDZ, MPP3, MRPL3, MRPL47, MTA3, MTCH2, MTCL2, MTMR14, MTR, MTUS1, MYBPC3, MYCBP2, MYH7, MYO18B, MYO9A, MYO9B, MYOM1, MYPN, MYSM1, NAA15, NAA16, NALCN, NAP1L4, NAV1, NAV3, NAXD, NBEA, NCAPD3, NCKAP1, NCOA1, NCOR1, NCOR2, NDUFV1, NEK1, NEK9, NEMF, NF1, NFATC2, NFKB1, NID1, NIPSNAP2, NOLC1, NOM1, NOP58, NPAT, NPEPPS, NPHP1, NR2C2, NSD1, NSD3, NT5C3A, NUAK1, NUCB1, NUDT9, NUP107, NUP160, NUP54, NUP98, OCIAD1, OSBPL1A, OSBPL2, OXCT1, PACS1, PAIP2, PAK2, PAN3, PAPOLA, PARG, PATJ, PATL1, PAXIP1, PBRM1, PCCA, PCF11, PCSK5, PDHX, PDLIM5, PDPK1, PDPR, PDS5A, PDZRN3, PER3, PEX13, PHACTR2, PHACTR3, PHF20, PHKB, PHKG1, PHLDB2, PHLPP1, PHYH, PICALM, PIK3C3, PIK3R2, PIK3R3, PIKFYVE, PIP5K1B, PKD1L1, PKD2, PKP4, PLCL1, PLCXD3, PLEKHA2, PLEKHA5, PLEKHG1, POGZ, POLB, PPA2, PPARG, PPFIBP1, PPHLN1, PPIL3, PPM1B, PPM1D, PPP1R16B, PPP1R21, PPP2R3A, PPP5C, PPP6R3, PRDM4, PREX2, PRKAA1, PRKAG2, PRMT5, PROM1, PROX1, PRRC2B, PRRX1, PSAP, PSD3, PSMD7, PTPN21, PTPN4, PTPN9, PTPRA, PTPRD, PTPRK, PTPRM, PXDNL, PYGM, QRICH1, QRICH2, RAB28, RAB2A, RAB3GAP1, RAD23B, RANBP10, RANBP2, RAPGEF4, RAPGEF5, RAPGEF6, RASGRF2, RBM25, RBM26, RBM6, RBPMS2, RC3H2, RCAN2, REPS2, REV3L, RGPD5, RHOT1, RIC8B, RIPK1, RMND1, RMND5A, RNF149, RNF170, RNF38, ROR1, RPAP2, RPH3AL, RPS6KC1, RRAGD, RREB1, RSF1, RTF1, RTN4, RTTN, RUNX1T1, RYR2, SARS2, SASH1, SBF2, SCAPER, SCARF1, SCLT1, SCP2, SDHAF2, SEC22A, SEC23A, SEC24A, SECISBP2L, SENP6, SEPSECS, SEPTIN10, SERINC5, SETD2, SETDB2, SFMBT2, SGCD, SH2D4A, SH3D19, SHPRH, SIAE, SKIL, SLAIN1, SLC11A2, SLC25A12, SLC25A13, SLC25A30, SLC4A7, SLF2, SMAD2, SMARCA5, SMARCC1, SMARCD1, SMCHD1, SMYD1, SNX1, SNX11, SNX14, SNX6, SOAT1, SORBS1, SORBS2, SOS2, SPAG9, SPIDR, SPIRE1, SRF, SRPK1, ST6GALNAC6, ST7, ST7L, ST8SIA6, STAG1, STAT2, STK17B, STK39, STXBP1, SUCO, SUFU, SUZ12, SYNE1, SYNJ1, TAF15, TAF2, TARS1, TBC1D1, TBCD, TBL1X, TBPL1, TC2N, TCAIM, TCEA1, TCF20, TDRD3, TEAD1, TECRL, TFPI, TGFBRAP1, TGS1, THNSL2, TIAL1, TLCD4, TMEM135, TMEM181, TMEM209, TMEM245, TMEM50A, TMEM59, TMEM65, TMTC1, TNIK, TNKS, TNRC6A, TNS1, TOGARAM1, TOM1L2, TPI1, TPM1, TPM3, TRIM24, TRMT2B, TRPM7, TSPAN12, TTBK2, TTC3, TTLL5, TTN, TUT4, UBAP2, UBAP2L, UBE3A, UBE4B, UBR1, UBR3, UBR5, UGGT2, USP32, USP33, USP34, USP42, USP53, USP54, USP6NL, USP9Y, UTRN, UTY, VIRMA, VMP1, VPS13B, VPS13D, VPS54, VPS8, VWA5A, WAPL, WASHC4, WDR33, WDR37, WDR41, WDR44, WDR7, WDR75, WSB1, WWP1, XPNPEP3, XPO1, XPO5, YTHDC2, ZBTB11, ZBTB49, ZC3H7B, ZDHHC8, ZFY, ZFYVE9, ZKSCAN1, ZMYM2, ZMYM4, ZNF106, ZNF124, ZNF277, ZNF343, ZNF423, ZNF532, ZNF609, ZNF638, ZSCAN26, ZZEF1

Column: mmc5.xls-IHD_T2DM_vs_nonIHD-geneName
Genes (500): A2M, ABCA1, ABCA10, ABCA9, ABCC9, ABCD3, ABI1, ABI2, ABL2, ABLIM1, ABLIM3, ACACB, ACAD11, ACAP2, ACSL3, ACTR3B, ADAM23, ADAM32, ADAMTSL3, ADCY1, AFDN, AFG3L2, AGAP1, AGTPBP1, AK9, AKAP13, ALDH3A2, ALPK2, ANKHD1, ANKHD1-EIF4EBP3, ANKRD17, ANO5, AP1G1, AP2A2, AP3S2, APBB2, API5, ARF4, ARFGEF1, ARHGAP10, ARHGAP26, ARHGAP5, ARMC2, ASB3, ASPH, ATE1, ATF7IP, ATG7, ATL3, ATM, ATOSA, ATP2B4, ATP9A, ATP9B, ATRNL1, ATXN10, ATXN2, ATXN3, BARD1, BAZ2B, BIVM, BMP2K, BROX, BRWD1, BTBD1, BTBD7, BTRC, BUD23, CACNA1C, CACNA2D1, CADM1, CALCRL, CAMK2D, CAMSAP2, CAPN7, CARD8, CATSPERT, CBFA2T2, CCDC91, CCNC, CD46, CDC14B, CDH2, CELF1, CEP120, CEP128, CEP135, CEP192, CEP350, CEP70, CIRBP, CLASP2, CLEC16A, CLGN, CLIP4, CLNS1A, CLTCL1, CNTLN, COBLL1, COLEC12, COMMD1, COP1, CPLANE1, CPSF6, CRCP, CREB5, CRPPA, CSDE1, CSE1L, CSGALNACT2, CSNK1G3, CSPP1, CTNNA1, CUL1, CUL2, CWC22, CYP20A1, CYP2U1, DDX3Y, DENND1B, DENND4A, DENND4C, DENND6A, DEPDC5, DGKB, DGKE, DHX29, DICER1, DIP2A, DLG1, DMD, DNA2, DNAJA1, DPP4, DPY19L2, DST, DTNA, DZIP3, ECE1, ECHDC3, EDC3, EEA1, EFNB2, EHBP1, EHMT1, EIF4G3, ELF1, ELP3, EMSY, EP300, EPS15, EPSTI1, ERBB2, ERBIN, ERCC4, ESCO1, EVI5, EXOC2, EXOC6, EXT2, FAF1, FAM13B, FAM185A, FARSB, FBRS, FBXL17, FBXO38, FBXW4, FCHO2, FCHSD2, FHOD3, FKBP8, FLI1, FNBP4, FNDC3A, FNIP2, FNTA, FOCAD, FPGT-TNNI3K, FRMD3, FRY, FTO, G2E3, GAB1, GALNT17, GAPVD1, GLIS2, GOLGA1, GPHN, GPR155, GRB10, GSK3B, GSPT1, GTF2I, GUCY1A2, HABP4, HEATR5A, HELQ, HERC1, HERC4, HFM1, HMBOX1, HOMER1, HOOK2, HOOK3, IBTK, IKBKB, IPO7, ITCH, ITGA7, ITSN1, KANSL1, KCNQ1, KDM7A, KHDC4, KLC1, KLHDC1, KPNA5, KPNB1, KTN1, LCLAT1, LCOR, LDHB, LIG3, LIMS3, LMBRD1, LPP, LRBA, LRCH3, LTBP1, LZIC, MANBA, MAP2K4, MAP4, MAPKAP1, MARK1, MARK4, MAST2, MATCAP2, MCRS1, MED13, MED17, MGAT5, MIB1, MIGA1, MLIP, MLLT10, MON2, MORN2, MPDZ, MRRF, MRTFA, MSH3, MTMR3, MVP, MYBPC3, MYH9, MYO9A, MYOM1, MYOZ2, MYSM1, N4BP2L2, NALCN, NAV1, NCAPG, NCKAP5, NCOA1, NCOR2, NEMF, NF1, NFASC, NFATC3, NFKB1, NFX1, NLK, NNT, NOL10, NPHP1, NR3C2, NR5A2, NUMB, OGA, OGG1, ORC5, OSBPL1A, PACS1, PAIP2, PALLD, PAM, PARD3, PARP12, PARP4, PATL1, PCCA, PCMTD1, PDE1C, PDE8A, PDGFD, PDIA6, PDXK, PDZD2, PEDS1, PEX13, PHACTR4, PHIP, PICALM, PITPNB, PKD2, PKN2, PKP4, PLD1, PLEKHA1, PLEKHA5, PLEKHG1, PLXNA2, POPDC1, PPARA, PPIP5K2, PPM1B, PPP2R3A, PPP6R3, PRDM4, PREX2, PRKAA1, PRMT3, PRMT5, PROX1, PSEN1, PSMB5, PTK2, PTPDC1, PTPRA, PTPRM, PUM2, PWWP2A, PYGM, R3HDM1, RAB28, RAD50, RAD51C, RAD54L2, RALBP1, RALGAPA1, RAPGEF5, RASGRP3, RBM27, RC3H2, RELCH, RFC1, RFC4, RGPD5, RHOBTB3, RIC8B, RICTOR, RNASEH2B, RNF149, RNF180, RNF34, RNPC3, RNPS1, RPAP2, RPS6KA3, RRAGD, RTTN, RUNX1T1, RYR2, SAMD4A, SBNO1, SCN7A, SDHAF2, SEC11A, SEC23IP, SEC31A, SECISBP2L, SENP6, SETDB2, SHPRH, SHQ1, SIAE, SIPA1L2, SLC20A2, SLC25A26, SLC35D2, SLC35F5, SLC9C1, SLF2, SMAD2, SMARCC1, SMARCD1, SNX14, SNX25, SOAT1, SORBS1, SORBS2, SOS2, SPAST, SPATA6, SPATS2L, SPHKAP, ST3GAL6, ST7, ST7L, STAM, STARD9, STAU1, STK38, STK39, SUCO, SUSD6, SUZ12, SWT1, SYNE1, TAB2, TACC1, TADA2A, TAOK1, TARS3, TASOR, TAX1BP1, TBCEL, TBPL1, TBX20, TDRD3, TECRL, TET1, TFRC, THSD4, TLCD4, TM2D1, TMCC1, TMEM181, TMEM245, TMEM65, TMEM67, TNIK, TNNT2, TNPO1, TNRC6A, TOM1L2, TOPBP1, TPM1, TPST1, TRAPPC9, TRIM24, TSC2, TSLIG1, TSLIG3B, TSN, TTBK2, TTC1, TTC3, TTN, UBAC2, UBAP2, UBE2Q2, UBE3C, UBE3D, UBN2, UBR2, UBXN7, UGGT2, UIMC1, URI1, USP24, USP34, USP48, USP54, USP9Y, UTRN, VCAN, VMP1, VPS13B, VPS37A, VPS8, VRK1, WAPL, WDFY3, WDR37, WDR44, WDR47, WDR7, XPO1, XPO4, XPR1, YAF2, YTHDC2, ZBTB20, ZDHHC20, ZEB1, ZER1, ZMYM2, ZMYND8, ZNF292, ZNF410, ZNF418, ZNF483, ZNF525, ZNF638, ZNF707, ZNF800

Column: mmc5.xls-IHD_T2DM_vs_IHD-geneName
Genes (438): AAK1, AATF, ABCA1, ABCA9, ABI1, ABL2, ACACB, ACADM, ACER2, ADAM32, AFDN, AFG3L2, AGAP1, AGTPBP1, AKAP13, AKAP7, ALMS1, AMOT, ANKHD1, ANKHD1-EIF4EBP3, ANKRD17, ANKRD36, ANO2, ANP32B, AP1G1, APBB2, APC, ARFGEF1, ARHGAP10, ARHGAP26, ARMC2, ASH1L, ATAD2B, ATF6, ATG7, ATXN1, ATXN3, AUH, B4GALT1, BACE2, BARD1, BAZ2B, BIRC6, BRAF, C3, CACHD1, CACNA1C, CACNB2, CAMK2D, CATSPERT, CBLB, CCAR1, CCDC90B, CCDC91, CCSER2, CCT6B, CCZ1B, CDC123, CDC42BPA, CDC42BPB, CDKL3, CELF1, CEP112, CEP192, CEP95, CGAS, CHD2, CIBAR1, CLASP1, CNKSR3, CNOT10, COG5, CPT1A, CRCP, CRIM1, CSPP1, CTNNA1, DACH1, DAGLB, DAP3, DCAF17, DCAF6, DECR1, DENND4A, DENND5B, DENND6A, DGKB, DGKE, DHRSX, DHX40, DIP2A, DIP2B, DLC1, DMD, DNAH14, DNAJB4, DSCAML1, DSP, DYSF, EFCAB7, EHMT1, EIF3I, ELK4, ELMOD3, EPS15, ESRRG, ETNK1, EXT2, EYA3, FAM114A2, FAM117B, FAM135A, FAN1, FANCM, FBXL20, FGD4, FILIP1, FIP1L1, FLI1, FNDC3B, FOCAD, FOXJ3, FOXP1, FPGT-TNNI3K, FSD2, GAB1, GALNT17, GAPVD1, GART, GDI2, GOLGA4, GOLIM4, GPAT3, GRB14, GRK4, GTF2I, GUCY1A1, HACE1, HEATR5A, HEATR5B, HECW2, HELQ, HERC1, HERC4, HERPUD2, HMGCL, HOMER1, HOOK2, HOOK3, HP1BP3, HSPA4, IFT172, IPO7, ISOC1, ITFG2, ITGB3BP, ITSN1, KANSL1, KDM4B, KDM7A, KIF13A, KIZ, KLF12, KLHDC1, KLHL7, KLHL8, KMT2C, KMT2E, KPNB1, KRIT1, KTN1, L3MBTL4, LAMA2, LARP1B, LCORL, LIG3, LMBR1, LMBRD1, LPGAT1, LPP, LRCH3, LRP5, LTBP1, MACF1, MAN1A2, MAN2A1, MAP2K4, MAP3K1, MAPKAP1, MCTP1, MED13, MED17, MEF2A, MGA, MGAT5, MIB1, MIGA1, MLIP, MLLT10, MMD, MON2, MPDZ, MPHOSPH9, MTBP, MTCH2, MYCBP2, MYO9A, MYOM1, MYSM1, N4BP1, NAP1L4, NAV1, NAV2, NAV3, NCKAP1, NCKAP5, NCOR2, NDRG3, NDUFA10, NDUFS1, NEBL, NEIL3, NEMF, NFX1, NIPSNAP2, NOLC1, NOM1, NOSTRIN, NPAS2, NPHP1, NSD2, NSD3, NT5C2, NUCB1, OGA, ORC2, ORC5, OXCT1, PAK1IP1, PAPOLA, PARN, PARP12, PARP4, PARP8, PCCA, PCID2, PCNX1, PCSK5, PDHX, PDIA3, PDIA6, PDLIM5, PDZD2, PDZRN3, PEAK1, PEX1, PHF20, PHKB, PHLDB2, PICALM, PIKFYVE, PIP5K1A, PLEKHA1, PLEKHA5, PLEKHH2, POGZ, PPM1D, PPP1R13B, PPP1R21, PPP1R9A, PPP2R5C, PPP6R3, PRMT3, PRPF40A, PRR14L, PSEN1, PSME4, PTK2, PTN, PTPN4, PUM2, PXDNL, R3HCC1L, RAB23, RAB2A, RAB3D, RAB3GAP2, RAB6A, RAB7A, RAD50, RAD54L2, RALGAPA1, RAPGEF2, RARS1, RASA2, RASAL2, RAVER2, RBFOX1, RBM5, RBPMS2, REEP3, RERE, RHOBTB3, RIPK1, RMND1, RMND5A, RNF13, RNF169, RNF170, RNF180, ROCK2, RPGR, RPRD1A, RREB1, RUNX1T1, RYK, RYR2, SARS2, SCAF8, SCN7A, SCP2, SDCCAG8, SEC22A, SEC23A, SEC24B, SEC31A, SENP6, SERINC3, SIN3A, SIPA1L2, SKIL, SLC25A30, SLC38A1, SLC9A1, SLCO5A1, SMC3, SMCHD1, SNX11, SNX6, SORBS1, SORBS2, SOS2, SPAG16, SPPL3, SSH2, ST3GAL6, ST7L, STARD7, STAU1, STK38, STX17, SUCLG2, SUGT1, SWT1, SYDE2, SYNE1, TAB2, TACC1, TACC2, TARS3, TBC1D14, TBCD, TBCK, TBX20, TDRD3, TEAD1, TENT2, TFDP2, TFRC, TGS1, THNSL2, TM7SF3, TMEM245, TMEM59, TMEM62, TMEM67, TMTC1, TNPO1, TNRC6A, TNRC6B, TNRC6C, TOM1L2, TP53INP1, TPO, TRPM7, TSC2, TSLIG1, TTLL7, TTN, UBE3A, UBE3B, UBP1, UBQLN1, UBR2, UBR3, UBR5, UIMC1, USO1, USP22, USP24, USP28, USP45, VDAC3, VIRMA, VPS13C, VPS13D, VPS35L, VPS37A, VPS8, VWA8, WDR33, WDR44, WDR59, WIPI1, WRN, XPNPEP3, XPO4, XPO5, XPR1, YIPF6, YME1L1, ZCCHC14, ZCCHC2, ZDHHC17, ZEB1, ZER1, ZGRF1, ZMYM2, ZNF418, ZNF462, ZNF521, ZNF525, ZNF532, ZNF567, ZNF638, ZNF660-ZNF197, ZNF827, ZZEF1

Column: mmc7.xls-IHD_T2DM_vs_nonIHD-ENSG
Genes (2101): A1BG, AARS2, ABCA2, ABCA5, ABCB1, ABCB5, ABCC11, ABCC9, ABCD1, ABCD3, ABCE1, ABHD10, ABHD13, ABHD16B, ABHD17A, ABHD4, ABHD8, ABRACL, ABTB1, ABTB2, ACAP2, ACBD5, ACER2, ACOD1, ACP4, ACSL3, ACTL6A, ACTR2, ADAM10, ADAM17, ADAM8, ADAMTS15, ADAMTS17, ADAMTS5, ADCK5, ADCY5, ADD3, ADGRB2, ADGRB3, ADGRG5, ADGRL4, ADM, AEBP2, AFG2A, AGFG1, AGMO, AIF1L, AIFM3, AIM2, AKAP11, AKAP19, AKAP7, AKAP8L, AKT1S1, AKT2, ALDH5A1, ALDH6A1, ALDOC, ALG10, ALG10B, ALG11, ALG12, ALG9, ALK, ALKBH6, ALKBH8, ALPK2, AMBRA1, AMIGO1, AMIGO2, AMOT, AMPD2, AMPD3, ANAPC2, ANGEL2, ANGPTL1, ANK3, ANKEF1, ANKMY1, ANKRD13D, ANKRD33, ANKRD61, ANKRD9, ANKS1A, ANO10, ANOS1, ANTKMT, ANXA3, AP1M1, AP2A1, AP5M1, AP5Z1, APBA2, APC2, API5, APOB, APOE, APOOL, APPBP2, AQR, ARHGAP17, ARHGAP27, ARHGAP29, ARHGAP33, ARHGEF10L, ARHGEF19, ARHGEF26, ARHGEF4, ARID3B, ARID3C, ARID4A, ARL1, ARL13B, ARL5A, ARL5C, ARL6, ARL6IP6, ARMC1, ARMC10, ARMC2, ARMC5, ARMC7, ARMCX3, ARMH3, ARMS2, ARPC5, ARRDC1, ASAH2, ASAP2, ASB16, ASB6, ASB9, ASMTL, ASPHD1, ATAD1, ATAD3B, ATF2, ATG12, ATG2A, ATG4D, ATG5, ATL1, ATL2, ATL3, ATM, ATP13A1, ATP1A2, ATP2B1, ATP5F1D, ATP6AP2, ATP6V0A2, ATP6V0C, ATP6V0E2, ATP6V1A, ATP6V1C2, ATRX, ATXN7L3B, AWAT2, AXIN2, B4GALT7, BAD, BAG3, BAIAP2, BAIAP2L2, BATF, BBC3, BBLN, BBOF1, BBS2, BBS7, BCAP29, BCAR1, BCKDHB, BCKDK, BCLAF1, BDNF, BEX5, BIRC2, BLMH, BLOC1S5, BLOC1S6, BMP8A, BMPER, BNIP2, BOLA2B, BORCS6, BPI, BRAT1, BRD7, BRF1, BRI3BP, BRME1, BRMS1L, BRSK1, BSCL2, BTBD10, BTBD2, BTK, BTN3A1, BZW1, C10orf95, C11orf52, C11orf68, C11orf91, C14orf180, C16orf86, C17orf107, C18orf54, C19orf25, C19orf47, C1QL1, C1QTNF1, C1QTNF2, C1QTNF5, C1orf52, C22orf31, C3orf70, C4orf36, C5orf15, C5orf22, C6, C6orf120, CAB39, CABIN1, CACNA2D2, CACNB1, CACTIN, CALCOCO1, CALHM5, CALM2, CALML3, CAMK1D, CAMK2B, CAMSAP2, CAND1, CANT1, CANX, CAPN1, CAPN10, CAPN7, CAPZA3, CARD19, CARNMT1, CASP10, CASP6, CASQ1, CATIP, CATSPER3, CAV2, CBFB, CBLN1, CBLN4, CCDC126, CCDC157, CCDC186, CCDC24, CCDC50, CCDC68, CCDC74B, CCDC85B, CCDC88A, CCDC88B, CCDC90B, CCDC91, CCN3, CCNC, CCNYL1, CCP110, CCR10, CCS, CD164, CD247, CD276, CD2AP, CD40, CD44, CD46, CD47, CD55, CD58, CDC23, CDC40, CDC50A, CDC73, CDCP2, CDH18, CDH23, CDIPT, CDK17, CDK5R1, CDK6, CDKL1, CDV3, CEBPG, CENPB, CENPC, CENPT, CEP120, CEP135, CEP290, CEP41, CEP43, CEP57, CEP72, CEP78, CEP83, CEP85L, CEP97, CETN3, CFAP119, CFAP157, CFAP57, CGGBP1, CGRRF1, CHAF1A, CHD1L, CHGB, CHIC1, CHM, CHML, CHMP2B, CHMP6, CHPF, CHRNA7, CHRND, CHRNE, CHST1, CHST12, CHST14, CHST9, CHUK, CIB2, CIMAP3, CIMIP5, CISH, CLASRP, CLDN12, CLDN3, CLIC4, CLINT1, CLK1, CLK3, CLN5, CLOCK, CMPK1, CMPK2, CMTM1, CMTM6, CNEP1R1, CNIH3, CNKSR2, CNOT6, CNOT6L, CNTFR, CNTN4, CNTNAP3, CNTNAP3B, CNTNAP4, COBLL1, COG7, COMMD8, COPE, COPS7B, CORO1C, CORO6, CPA5, CPE, CPEB3, CPLX2, CPLX3, CPN2, CPO, CPS1, CPSF1, CPSF2, CPSF4, CRACR2B, CREB1, CRIP1, CRNKL1, CROT, CRTC2, CRYM, CSF3, CSF3R, CSKMT, CSMD1, CSMD3, CSNK1A1, CSNK1G2, CST7, CTNND1, CTSF, CTSO, CUL3, CUL5, CXCR1, CXXC1, CYB5R4, CYB5R5, CYCS, CYP2U1, CYP4A22, CYP51A1, CYTH2, CYYR1, DACT2, DALRD3, DAND5, DAPK3, DARS1, DBT, DCAF10, DCAF15, DCAF17, DCAF7, DCP2, DCST1, DCUN1D4, DDC, DDHD1, DDX18, DDX21, DDX41, DEAF1, DEDD2, DENND1B, DENND2B, DENND4C, DENR, DFFB, DGKZ, DHPS, DHX30, DHX35, DHX9, DICER1, DIMT1, DIO3, DIPK1B, DKK2, DKK3, DLD, DLEU7, DLG3, DLG4, DLX3, DMAP1, DMWD, DMXL1, DNAAF19, DNAAF5, DNAI4, DNAJB14, DNAJB9, DNAJC10, DNAJC2, DNAJC21, DNAJC6, DNM2, DPF2, DPH5, DPM1, DPP7, DPP8, DPY19L1, DPY19L4, DR1, DRAM1, DRG2, DSCC1, DSG1, DTHD1, DTWD2, DTX3, DTX3L, DUS3L, DUSP5, DYDC2, DYNLT5, DYRK1B, DYRK2, DZIP1L, DZIP3, E4F1, ECHDC1, ECT2, EDC4, EDEM3, EDRF1, EEA1, EEF1AKMT2, EFCAB10, EFEMP2, EFHD2, EHHADH, EHMT1, EHMT2, EIF1AX, EIF2AK2, EIF4E, EIF4E3, EIF4EBP3, ELFN1, ELL, ELL3, ELMOD2, EMC10, EMCN, EME2, EML5, EN2, ENGASE, ENPP1, ENPP4, ENTPD3, ENTREP1, EPG5, EPHB1, EPN1, EPN3, EPOR, EPRS1, EPS8, EPSTI1, ERAP1, ERBB2, ERBB3, ERI1, ERICH2, ERMP1, ERO1A, ERP44, ESYT2, ETFBKMT, ETNK1, EVA1B, EVL, EXOC5, EXOC6, EXOC7, EXOG, EXOSC3, EXPH5, F5, FAAH2, FAAP100, FAAP20, FAM110A, FAM110B, FAM120AOS, FAM135A, FAM170A, FAM171A2, FAM177B, FAM199X, FAM216B, FAM221A, FAM222A, FAM228A, FAM25A, FAM3C, FAM53B, FAM76A, FAM91A1, FANCB, FAR1, FAR2, FASTKD3, FATE1, FBLIM1, FBN2, FBXL12, FBXL14, FBXL15, FBXL18, FBXL3, FBXL6, FBXL8, FBXO11, FBXO22, FBXO36, FBXO44, FBXO45, FBXW5, FCF1, FCRL3, FCRL6, FER, FERMT1, FERMT2, FGF2, FGF7, FGFR1OP2, FGFR4, FGR, FHDC1, FHL2, FHL5, FHOD1, FIG4, FIGNL1, FILIP1L, FIZ1, FKBP7, FKBP8, FKRP, FKTN, FLACC1, FMNL1, FMO4, FOXD4L3, FOXN2, FOXN3, FOXP3, FOXQ1, FRMD4B, FRMD7, FRS3, FST, FUNDC1, FUOM, FXYD1, FZD10, FZD2, FZD4, FZD6, G2E3, G3BP1, G3BP2, G6PC2, G6PC3, GABBR1, GAL3ST3, GALNT15, GAR1, GARIN4, GARIN5A, GARNL3, GART, GAS6, GAS7, GATA4, GBP3, GCC2, GCFC2, GCG, GCM2, GCNA, GCNT1, GDI1, GEM, GFAP, GGA1, GIGYF1, GIMAP4, GIMAP6, GINS2, GIPC1, GIPC2, GIT1, GJA3, GJC2, GK5, GLCE, GLDN, GLI4, GLIPR1, GLIPR2, GLIS2, GLMN, GLS, GLT1D1, GMCL1, GMEB2, GMFB, GNAI1, GNAQ, GNB2, GNG13, GNLY, GNPNAT1, GNRH2, GOLGA4, GOLM2, GOLT1B, GOPC, GP1BB, GPAA1, GPC5, GPD2, GPHRB, GPM6B, GPR108, GPR137, GPR150, GPR61, GPSM2, GPSM3, GRAMD1A, GRAMD1C, GRIN1, GRK2, GRK6, GRM8, GSKIP, GSPT1, GSTCD, GTF2A1, GTF2H2, GTF2H2C, GTF3C3, GTPBP10, GTPBP8, GUCA1B, GUCY1A2, GUF1, GUK1, GXYLT1, GZMH, H1-1, H1-10, H1-4, H2AX, H2BC26, H3-4, H3C14, H3C15, H4C11, H4C16, HACD3, HACD4, HAGHL, HAND2, HAPSTR1, HAUS3, HBD, HDAC1, HDAC10, HDAC5, HDAC8, HDHD2, HEATR1, HECTD2, HEPH, HEPHL1, HES4, HES5, HEXIM2, HEY1, HGS, HID1, HINT3, HJV, HK1, HKDC1, HLA-DOA, HLA-DQA1, HLA-DQA2, HLA-DQB1, HLA-DRB1, HLF, HLTF, HMGN3, HNRNPA3, HNRNPR, HOXA9, HOXD3, HOXD9, HP1BP3, HPS3, HPS6, HRAS, HSD17B12, HSD17B6, HSDL1, HSF1, HSF2BP, HSF4, HSFX1, HSPA13, HSPB1, HYAL3, HYI, IBTK, ICAM4, ICE1, IFFO1, IFIH1, IFIT2, IFIT3, IFITM10, IFNAR1, IGSF8, IKZF2, IL12A, IL13RA1, IL17RB, IL18RAP, IL1A, IL1R2, IL22RA2, IL24, IL25, IL2RB, IL6ST, IL9, ILF3, IMMP1L, IMPA1, INAFM1, INHBB, INO80B, INPP5E, INPPL1, INSYN1, INSYN2B, INTS1, INTS11, INTS15, INTS5, IPMK, IQCC, IQCK, IQGAP1, IRAK2, IRF2BP1, IRF2BP2, IRF2BPL, IRX4, ISM1, ITCH, ITGA10, ITGAL, ITGAX, ITGB1, ITGB3BP, ITPKA, JADE3, JAM2, JAML, JMJD4, JMJD8, JRKL, KALRN, KCNA1, KCNAB1, KCNH3, KCNJ5, KCNK1, KCNK7, KCNQ1, KCTD12, KCTD9, KDM4A, KDM7A, KDR, KHDRBS3, KIAA0586, KICS2, KIF16B, KIF21B, KIF2A, KIF3A, KIFC2, KIFC3, KITLG, KLF3, KLHL11, KLHL22, KLHL26, KLHL28, KLHL8, KLHL9, KLRC3, KLRD1, KPNA1, KPNA5, KRABD3, KRAS, KRR1, KRT3, KRT76, KRTAP10-10, KRTAP10-5, KRTAP12-2, KRTAP5-8, KTN1, L1CAM, L3HYPDH, LAMB4, LAMP2, LAMTOR4, LANCL1, LARP4, LCA5, LCK, LCORL, LDB1, LDB3, LEPROTL1, LGALS1, LGALS3BP, LGALS8, LGALSL, LHFPL2, LHPP, LIMD2, LIN28A, LIN28B, LIN37, LIN54, LIN7C, LINGO3, LINS1, LIPT1, LLGL1, LMAN1, LMAN1L, LMBRD1, LMBRD2, LMF2, LMTK1, LMTK3, LPCAT2, LPCAT4, LPIN3, LPL, LRATD1, LRATD2, LRIG1, LRP10, LRP3, LRP5, LRP6, LRR1, LRRC14, LRRC17, LRRC24, LRRC41, LRRC46, LRRC57, LRRC58, LRRC66, LRRC8B, LRRC8C, LRRCC1, LRRD1, LSM11, LTB, LTBP3, LTBR, LTN1, LY6G6D, LYRM7, LYSMD3, LZIC, LZTR1, M6PR, MACROD2, MAEA, MAGEB17, MAGT1, MAK16, MALT1, MAMDC2, MAN1C1, MAN2A1, MAN2C1, MANEA, MAP1LC3A, MAP1S, MAP2, MAP2K7, MAP3K10, MAP3K15, MAP3K2, MAP3K4, MAP3K7, MAP4K5, MAPK12, MAPK14, MAPK6, MAPK8, MAPK8IP1, MAPK8IP3, MAPK9, MARCHF2, MARCHF9, MARK2, MARK4, MBD4, MBLAC2, MCCC2, MCM5, MCM7, MCMBP, MCOLN1, MCOLN3, MDM2, MECOM, MED15, MED16, MED26, MEIOC, MEPCE, METAP1D, METRN, METTL14, METTL22, METTL26, METTL4, METTL6, METTL8, MEX3C, MFAP3, MFAP3L, MFAP5, MFN1, MFRP, MFSD12, MFSD6, MGAT4A, MGAT4B, MGAT4D, MICU2, MICU3, MIEF2, MIER3, MIGA1, MIMS1, MINDY2, MINK1, MIS12, MKLN1, MMGT1, MMP1, MMP15, MMP17, MMP25, MMS22L, MMUT, MOB1A, MOB1B, MORC3, MOSMO, MOXD1, MPHOSPH6, MPHOSPH9, MPND, MPPED2, MRAP, MROH2B, MRPL19, MRPL35, MRPL55, MRTFA, MSH2, MSH6, MT1H, MTMR12, MTMR14, MTMR7, MTRR, MTX3, MUC19, MUC2, MUC6, MVD, MXD4, MYBBP1A, MYBPC3, MYCT1, MYH1, MYO16, MYO1B, MYO1F, MYO1G, MYOG, MZT1, N4BP2L2, NAA15, NAA30, NAA50, NAALAD2, NAB1, NADK2, NAGS, NAPEPLD, NAV3, NBEA, NBEAL2, NBN, NCALD, NCDN, NCKIPSD, NCOA2, NDC1, NDNF, NEBL, NEDD1, NEGR1, NEMF, NETO1, NEURL1, NEUROG2, NFYC, NGLY1, NHLH2, NHLRC3, NHLRC4, NINJ1, NIPA1, NIPA2, NIPSNAP3A, NIPSNAP3B, NKG7, NKIRAS1, NKX2-5, NKX3-1, NLRP6, NLRP7, NLRX1, NME3, NME4, NME7, NMI, NMUR1, NODAL, NOL10, NOL11, NOS1AP, NOX3, NOXA1, NPDC1, NPEPPS, NPY1R, NR1D1, NR1H2, NR3C1, NRAS, NRG2, NRIP1, NRIP3, NRM, NRTN, NSL1, NT5C, NTN4, NTNG2, NTSR1, NUBP2, NUCB1, NUCKS1, NUDCD1, NUDCD2, NUDT12, NUDT21, NUDT6, NUFIP2, NUP155, NUP160, NUP43, NUP58, NUP62, NUP62CL, NXF1, OAS2, OBSL1, OGFR, OGFRL1, OPA1, OPHN1, OPLAH, OPN1MW2, OR2T33, OR4K15, OR4N4, OR51E1, OR52D1, OR5K1, OR5V1, OR6K6, OSBPL8, OSGIN2, OTUB1, OTUD4, OTUD5, OXNAD1, OXSR1, P2RX5, P2RY14, P3H2, P3H4, P4HTM, PABIR1, PABPC5, PABPN1L, PACRGL, PACS2, PACSIN1, PAFAH1B1, PAFAH1B3, PAGE2B, PAICS, PAK2, PAK4, PALMD, PALS1, PANX2, PAOX, PAPLN, PAPOLG, PAQR3, PAQR8, PAQR9, PARP10, PARVA, PAWR, PAX2, PBDC1, PBXIP1, PCBD2, PCF11, PCIF1, PCMTD2, PCNP, PCP4, PCYOX1, PDCD1, PDCD6IP, PDE10A, PDE11A, PDE12, PDE4D, PDE5A, PDGFC, PDLIM2, PDLIM3, PDS5A, PDS5B, PEAK3, PELI1, PELI3, PEX14, PEX16, PGAP6, PGF, PGLS, PHACTR2, PHF10, PHF6, PHKA1, PHLDB3, PHOSPHO1, PI4KB, PIBF1, PICK1, PIERCE1, PIERCE2, PIGK, PIGN, PIGQ, PIGX, PIK3C2A, PIK3C3, PIK3IP1, PIK3R2, PIN1, PIN4, PITPNM2, PJA2, PKN2, PLA2G12A, PLA2G6, PLAAT5, PLCD1, PLD3, PLEKHA8, PLEKHB2, PLEKHG1, PLEKHH3, PLEKHM2, PLP1, PLS3, PLSCR1, PLXNA3, PLXNB3, PMFBP1, PMP2, PMS1, PNKP, PNLDC1, PNPLA6, PNPLA7, PNPLA8, PNPT1, POC1A, PODXL2, POFUT3, POLR3B, POLR3G, POR, PORCN, POU2AF3, POU4F1, PPARD, PPFIA3, PPIAL4G, PPIG, PPIL6, PPM1A, PPM1M, PPP1R12A, PPP1R1B, PPP1R35, PPP2R1A, PPP3R1, PPP4R2, PPP6R3, PPY, PRAF2, PRCC, PRCD, PRDM4, PRF1, PRKAR1B, PRKCD, PRKCI, PRKD3, PRMT3, PROK1, PROK2, PROSER3, PRP4K, PRPF18, PRPF38A, PRPF40A, PRR14, PRR36, PRRC1, PRRG1, PRRG4, PRRT3, PRRT4, PRSS53, PRSS8, PRXL2B, PRXL2C, PSD, PSEN1, PSIP1, PSKH1, PSMD5, PTAR1, PTCHD3, PTGR1, PTGR3, PTK2, PTOV1, PTP4A3, PTPN12, PTPRB, PTPRN, PTPRZ1, PTRH1, PTX4, PUDP, PUM2, PUS10, PUS7L, QKI, QRFP, QSOX1, QTGAL, QTRT2, RAB10, RAB11A, RAB11B, RAB11FIP1, RAB11FIP2, RAB11FIP3, RAB14, RAB18, RAB22A, RAB26, RAB2B, RAB3GAP2, RAB40C, RAB6C, RAB8B, RABIF, RAD50, RADX, RALGPS2, RAMP1, RANBP3, RANBP6, RAP1GAP, RAP2C, RARA, RASA2, RASA3, RASAL3, RASD1, RASD2, RASSF8, RAVER1, RB1, RB1CC1, RBAK, RBCK1, RBL1, RBL2, RBM10, RBM41, RBM42, RBPJ, RBPJL, RC3H2, RCAN3, RCN1, REEP1, REEP3, REEP5, RESF1, REX1BD, RFK, RFX1, RGMA, RGPD1, RGPD2, RGPD3, RGPD4, RGPD5, RGPD6, RGPD8, RGS11, RGS3, RGS5, RHBDD2, RHBDD3, RHNO1, RHOB, RHOT2, RIDA, RIF1, RLF, RNASEH2C, RNF125, RNF126, RNF133, RNF138, RNF144B, RNF145, RNF166, RNF17, RNF31, RNF44, RNMT, RNPEPL1, RO60, ROBO3, ROGDI, ROPN1, RORA, RP1L1, RPAP3, RPE, RPF2, RPGRIP1, RPH3AL, RPIA, RPP30, RPS6KA3, RPS6KA4, RPS6KA5, RPS6KB1, RPS6KB2, RPUSD1, RRH, RRM2B, RSAD2, RSBN1, RSBN1L, RSRC2, RTL8C, RTN2, RTP4, RUFY4, RUSF1, RUVBL2, RXFP4, RYBP, S1PR4, SACM1L, SAMD10, SAMD8, SAMD9L, SAMHD1, SANBR, SAR1A, SATL1, SAXO6, SBNO1, SBSN, SCAF1, SCAF11, SCAI, SCAMP1, SCAMP5, SCAND1, SCAND3, SCARF2, SCN1A, SCN9A, SCRN2, SCRN3, SDCBP, SEC22C, SEC23IP, SEC62, SEH1L, SEL1L, SEL1L3, SELENOF, SELENOI, SELENOO, SEMA4B, SEMA4D, SEMA4G, SEMA6C, SENP7, SEPTIN1, SEPTIN5, SERAC1, SERBP1, SERINC1, SERPINA1, SERPINI2, SESN1, SESN2, SESTD1, SETD9, SF3A2, SF3B4, SFMBT2, SGCA, SGK3, SGPP1, SGSM2, SGSM3, SGTA, SH2B2, SH2D1B, SH2D4A, SH2D5, SH2D7, SH3BGRL, SH3GL1, SH3GLB2, SHC2, SHD, SHISA4, SHISA8, SHISAL2B, SIN3B, SIPA1L2, SIRT6, SIX5, SKIDA1, SKOR1, SLC11A1, SLC12A2, SLC12A4, SLC14A1, SLC16A5, SLC16A7, SLC17A5, SLC17A8, SLC18A2, SLC19A2, SLC22A3, SLC22A6, SLC23A3, SLC25A15, SLC25A24, SLC25A30, SLC25A32, SLC25A36, SLC25A40, SLC25A46, SLC25A6, SLC2A4RG, SLC30A4, SLC30A5, SLC30A6, SLC35A3, SLC35B3, SLC35E4, SLC35F5, SLC35H1, SLC38A1, SLC38A2, SLC39A13, SLC39A2, SLC39A4, SLC40A1, SLC43A1, SLC43A2, SLC45A3, SLC46A3, SLC4A3, SLC4A4, SLC5A1, SLC5A2, SLC5A7, SLC66A2, SLC66A3, SLC6A15, SLC6A17, SLC9A5, SLF1, SLF2, SLITRK2, SLITRK6, SLX1A, SLX1B, SMAD2, SMAD4, SMAD5, SMARCAD1, SMC4, SMC5, SMIM13, SMIM8, SMNDC1, SNAI3, SNAP47, SNAPC3, SNRNP48, SNX16, SNX21, SNX25, SOAT1, SOCS1, SOCS4, SOCS5, SOD3, SOS2, SPA17, SPAST, SPATA7, SPCS3, SPDL1, SPHK2, SPINDOC, SPMIP6, SPN, SPOPL, SPRED1, SPRING1, SPRN, SPRR2F, SPSB2, SPTLC2, SPTSSA, SRD5A3, SREK1IP1, SRP54, SRPK3, SRRM3, SRSF1, SRSF10, SRSF7, SSH3, SSR1, SST, SSTR1, ST3GAL2, ST8SIA6, STAG2, STAM2, STARD3, STARD5, STAU2, STK11, STK38, STOM, STRN4, STS, STT3B, STUB1, STX12, STX7, STYX, STYXL1, SUGP1, SUPT5H, SUZ12, SYMPK, SYNCRIP, SYNGR2, SYNGR3, SYT4, SYT6, TAC4, TACC3, TACR1, TAF1A, TAF6, TAF6L, TAGLN2, TANK, TASOR, TASOR2, TATDN3, TBC1D10C, TBC1D12, TBC1D17, TBC1D19, TBC1D23, TBC1D9, TBKBP1, TBL3, TBPL2, TBX1, TBX21, TCEA2, TCEAL8, TCEAL9, TCF25, TCF3, TCIRG1, TCP11L2, TDRD1, TEAD1, TEAD3, TEK, TELO2, TEPSIN, TESK1, TESPA1, TFAM, TFAP4, TFEB, TFF3, TFPI, TGFB1, TGFBI, TGFBR1, THAP2, THNSL1, THOC2, THOC3, THRA, THUMPD1, TIGAR, TIGD4, TIGD5, TIGD7, TIPARP, TIPE2, TIPE3, TKT, TLDC2, TLE2, TLR4, TM2D1, TM2D2, TM6SF2, TM9SF2, TM9SF3, TMA16, TMC8, TMED7, TMEM106B, TMEM11, TMEM115, TMEM121, TMEM123, TMEM129, TMEM135, TMEM150A, TMEM151B, TMEM160, TMEM168, TMEM170A, TMEM175, TMEM181, TMEM184C, TMEM192, TMEM198, TMEM238, TMEM240, TMEM255B, TMEM259, TMEM26, TMEM260, TMEM267, TMEM33, TMEM39B, TMEM41A, TMEM41B, TMEM50B, TMEM86B, TMEM87A, TMEM8B, TMOD2, TMOD3, TMPO, TMTC3, TMTC4, TMX1, TMX3, TNF, TNFSF9, TNK1, TNKS2, TNNI2, TNPO1, TOMM70, TOP1, TOR1AIP2, TOR4A, TP53I13, TPGS1, TPPP, TRA2B, TRABD, TRADD, TRAM1, TRAPPC13, TRAPPC3L, TRAPPC8, TRAPPC9, TREML4, TRHR, TRIB2, TRIM13, TRIM28, TRIM3, TRIM59, TRIM62, TRIM63, TRIM8, TRIP11, TRMT10C, TRMT13, TRMT2B, TRMT5, TRNT1, TROAP, TRPM2, TRPV3, TRPV5, TSC22D4, TSEN15, TSLIG2, TSLIG3B, TSNAX, TSNAXIP1, TSPAN2, TSPAN32, TSPEAR, TTC14, TTC21B, TTLL13, TTYH2, TUBG2, TUT1, TUT4, TUT7, TVP23B, TWF1, TXLNG, TXNDC16, TXNL1, TYK2, TYSND1, TYW3, U2AF1L4, U2SURP, UBA2, UBA5, UBA6, UBALD1, UBALD2, UBAP2, UBE2J1, UBE2K, UBE2V2, UBE2W, UBL3, UBLCP1, UBOX5, UBR2, UBTD2, UBXN10, UBXN11, UBXN2B, UBXN4, UCHL5, UCN, UGCG, UHMK1, UHRF2, ULK1, UNC45A, UQCC6, USF2, USP1, USP11, USP14, USP20, USP33, USP35, USP37, USP45, USP5, USP6, UTP14C, UTP15, UTP18, UTP20, UTP6, UVRAG, VAMP4, VAMP7, VARS2, VAX1, VCF2, VIL1, VMA21, VPREB3, VPS13C, VPS33A, VPS36, VPS37D, VPS51, VPS54, VPS9D1, VSNL1, WASHC4, WBP1, WDCP, WDFY1, WDR12, WDR13, WDR24, WDR3, WDR36, WDR44, WDR45, WDR55, WDR81, WDR88, WDR89, WDR90, WFDC1, WFIKKN1, WIZ, WRN, WRNIP1, WWC2, XAB2, XIAP, XKR8, XPA, XPO1, XRN1, XYLT2, YEATS4, YES1, YIPF6, YJU2B, YWHAZ, YY1, ZACN, ZAP70, ZAR1, ZBED8, ZBED8L, ZBTB10, ZBTB17, ZBTB20, ZBTB21, ZBTB24, ZBTB26, ZBTB33, ZBTB41, ZBTB42, ZBTB44, ZBTB45, ZBTB7B, ZBTB8A, ZC2HC1A, ZC3H3, ZC3H8, ZCCHC10, ZCWPW2, ZDHHC11, ZDHHC11B, ZDHHC17, ZDHHC21, ZDHHC23, ZDHHC24, ZDHHC8, ZER1, ZFAND1, ZFC3H1, ZFP62, ZFP69B, ZFPL1, ZFPM1, ZFYVE27, ZG16, ZGPAT, ZHX1, ZMPSTE24, ZMYM1, ZNF12, ZNF140, ZNF142, ZNF146, ZNF148, ZNF155, ZNF181, ZNF205, ZNF214, ZNF219, ZNF24, ZNF260, ZNF276, ZNF28, ZNF282, ZNF296, ZNF319, ZNF322, ZNF324, ZNF324B, ZNF335, ZNF33A, ZNF354A, ZNF358, ZNF362, ZNF367, ZNF408, ZNF414, ZNF444, ZNF446, ZNF467, ZNF471, ZNF497, ZNF513, ZNF517, ZNF518B, ZNF566, ZNF571, ZNF574, ZNF579, ZNF580, ZNF594, ZNF598, ZNF600, ZNF605, ZNF611, ZNF616, ZNF628, ZNF638, ZNF644, ZNF654, ZNF664, ZNF668, ZNF675, ZNF677, ZNF678, ZNF69, ZNF696, ZNF697, ZNF724, ZNF728, ZNF736, ZNF746, ZNF76, ZNF764, ZNF770, ZNF771, ZNF775, ZNF777, ZNF780A, ZNF865, ZNF92, ZNF99, ZNHIT6, ZRANB2, ZSCAN10, ZSCAN4, ZSWIM5, ZW10, ZYG11B
